Paper: PMC11188526
Source: Rummagene, which extracts columns of genes from supplementary tables. Genes are given as human symbols even where the study used another organism, and not in the table's order.

Column: 12935_2024_3401_MOESM1_ESM.docx-0-Gene_name
Genes (8): FGFR1 FLT1 GAPDH HIF1A KDR MMP1 PDGFRB TEK
